Gene lists read by software from the paper's tables and supplementary files (Rummagene). Names were converted to human gene symbols, whatever the organism studied; row order is not kept.

Genes (32): ACLY COX5A COX6A1 COX7A1 COX8A CPT1A CYC1 DECR1 FASN HK1 HK2 LDHA MT-CO1 MT-CO2 MT-CYB MT-ND1 NDUFC2 NDUFS1 NDUFV1 NDUFV2 PDK1 PDP1 SCD SDHA SDHB SDHC SDHD SLC2A1 SLC2A4 SREBF1 SREBF2 UQCRFS1
Column: mmc1.docx-0-Gene

Paper: PMC13539248
